Gene lists read by software from the paper's tables and supplementary files (Rummagene). Names were converted to human gene symbols, whatever the organism studied; row order is not kept.

Genes (5): CD68, CD86, CD8A, MRC1, PTPN11
Column: Table_2.docx-0-Parameter

Paper: PMC11116570
